Paper: PMC6219207
Source: Rummagene, which extracts columns of genes from supplementary tables. Genes are given as human symbols even where the study used another organism, and not in the table's order.

Column: 40478_2018_622_MOESM1_ESM.docx-0-Supplementary_Table_1_DNA_gene_panel_list_genes_in_bold_also_evaluated_by_the_RNA_panel
Caption: Comprehensive molecular tumor profiling was performed with a **1**  Supplementary methods. (DOCX 37 kb)
Genes (15): ACAN, ACVR1, AKT1, AKT2, AKT3, AOX1, APC, ARID1A, ARID2, ATM, ATRX, BAP1, BCOR, BCORL1, BRAF

Column: 40478_2018_622_MOESM1_ESM.docx-0-Supplementary_Table_1_DNA_gene_panel_list_genes_in_bold_also_evaluated_by_the_RNA_panel_1
Caption: Comprehensive molecular tumor profiling was performed with a **1**  Supplementary methods. (DOCX 37 kb)
Genes (14): CBL, CDK6, CDKN2A, CDKN2B, CDKN2C, CHEK2, CIC, COL6A3, CREBZF, CSNK2B, CTDNEP1, CTNNB1, DAXX, DDX3X

Column: 40478_2018_622_MOESM1_ESM.docx-0-Supplementary_Table_1_DNA_gene_panel_list_genes_in_bold_also_evaluated_by_the_RNA_panel_2
Caption: Comprehensive molecular tumor profiling was performed with a **1**  Supplementary methods. (DOCX 37 kb)
Genes (15): DNMT3A, EEF1A1, EGFR, EZH2, F5, FGFR1, FGFR2, FGFR3, FUBP1, GABRA6, GLI2, GLI3, GNA11, GNAQ, GNAS

Column: 40478_2018_622_MOESM1_ESM.docx-0-Supplementary_Table_1_DNA_gene_panel_list_genes_in_bold_also_evaluated_by_the_RNA_panel_3
Caption: Comprehensive molecular tumor profiling was performed with a **1**  Supplementary methods. (DOCX 37 kb)
Genes (15): GPS2, H3-3A, H3C2, H3C3, HDAC2, HDAC9, HMCN1, IDH1, IDH2, IL4R, JAK2, KDM4D, KDM5A, KDM5B, KDM5C

Column: 40478_2018_622_MOESM1_ESM.docx-0-Supplementary_Table_1_DNA_gene_panel_list_genes_in_bold_also_evaluated_by_the_RNA_panel_4
Caption: Comprehensive molecular tumor profiling was performed with a **1**  Supplementary methods. (DOCX 37 kb)
Genes (15): KDM6A, KDM6B, KEL, KLF4, KMT2B, KMT2C, KMT2D, KRAS, LAMA4, LDB1, LRP1B, LZTR1, MAP2K1, MDM2, MLH1

Column: 40478_2018_622_MOESM1_ESM.docx-0-Supplementary_Table_1_DNA_gene_panel_list_genes_in_bold_also_evaluated_by_the_RNA_panel_5
Caption: Comprehensive molecular tumor profiling was performed with a **1**  Supplementary methods. (DOCX 37 kb)
Genes (15): MSH2, MSH3, MSH6, MUC17, MYB, MYBL1, MYC, MYCN, NF1, NF2, NIPBL, NOTCH1, NOTCH2, NRAS, NUP210L

Column: 40478_2018_622_MOESM1_ESM.docx-0-Supplementary_Table_1_DNA_gene_panel_list_genes_in_bold_also_evaluated_by_the_RNA_panel_6
Caption: Comprehensive molecular tumor profiling was performed with a **1**  Supplementary methods. (DOCX 37 kb)
Genes (15): OTX2, PARP1, PDGFRA, PIK3C2B, PIK3C2G, PIK3CA, PIK3R1, PIK3R2, PLCG1, PMS1, POLE, POLR2A, POT1, PPM1D, PRKAR1A

Column: 40478_2018_622_MOESM1_ESM.docx-0-Supplementary_Table_1_DNA_gene_panel_list_genes_in_bold_also_evaluated_by_the_RNA_panel_7
Caption: Comprehensive molecular tumor profiling was performed with a **1**  Supplementary methods. (DOCX 37 kb)
Genes (15): PTCH1, PTCH2, PTEN, PTPN11, PTPRD, QKI, RAF1, RB1, RELA, RPL5, SDHA, SDHB, SDHC, SDHD, SEMG1

Column: 40478_2018_622_MOESM1_ESM.docx-0-Unnamed_8
Caption: Comprehensive molecular tumor profiling was performed with a **1**  Supplementary methods. (DOCX 37 kb)
Genes (15): SETD2, SHH, SHOC2, SMARCA4, SMARCB1, SMARCE1, SMO, SNCAIP, SOS1, STAG2, STAT3, SUFU, TCF12, TEP1, TERF1

Column: 40478_2018_622_MOESM1_ESM.docx-0-Unnamed_9
Caption: Comprehensive molecular tumor profiling was performed with a **1**  Supplementary methods. (DOCX 37 kb)
Genes (13): TET1, TET2, TP53, TPTE2, TRAF7, TRPA1, TSC1, TSC2, WRN, WT1, YAP1, ZBTB20, ZMYM3

Column: 40478_2018_622_MOESM1_ESM.docx-1-AFAP1
Caption: Comprehensive molecular tumor profiling was performed with a **1**  Supplementary methods. (DOCX 37 kb)
Genes (9): AGBL4, ATG7, BCAN, BEND2, BIRC5, BRAF, BTBD1, C8orf34, ZFTA

Column: 40478_2018_622_MOESM1_ESM.docx-1-CLCN6
Caption: Comprehensive molecular tumor profiling was performed with a **1**  Supplementary methods. (DOCX 37 kb)
Genes (9): CLIP2, CXXC5, DDX31, DIP2C, EGFR, ELAVL3, ESR1, ETV6, EWSR1

Column: 40478_2018_622_MOESM1_ESM.docx-1-FAM118B
Caption: Comprehensive molecular tumor profiling was performed with a **1**  Supplementary methods. (DOCX 37 kb)
Genes (9): FAM131B, FGFR1, FGFR3, FLI1, FOXR2, FXR1, FYCO1, GFI1, GFI1B

Column: 40478_2018_622_MOESM1_ESM.docx-1-GLI1
Caption: Comprehensive molecular tumor profiling was performed with a **1**  Supplementary methods. (DOCX 37 kb)
Genes (7): GNAI1, KIAA1549, MACF1, MAMLD1, MET, MKRN1, MMP16

Column: 40478_2018_622_MOESM1_ESM.docx-1-MN1
Caption: Comprehensive molecular tumor profiling was performed with a **1**  Supplementary methods. (DOCX 37 kb)
Genes (9): MST1R, MYB, MYBL1, MYC, NAB2, NACC2, NAV1, NDRG1, NELFE

Column: 40478_2018_622_MOESM1_ESM.docx-1-NFASC
Caption: Comprehensive molecular tumor profiling was performed with a **1**  Supplementary methods. (DOCX 37 kb)
Genes (9): NRF1, NTRK1, NTRK2, NTRK3, PCDHGA1, PCSK5, PDGFRA, PKD1, PRKCA

Column: 40478_2018_622_MOESM1_ESM.docx-1-PTPRZ1
Caption: Comprehensive molecular tumor profiling was performed with a **1**  Supplementary methods. (DOCX 37 kb)
Genes (8): QKI, RAF1, RECK, RELA, RNF130, SEPTIN14, SLC44A1, SLIT1

Column: 40478_2018_622_MOESM1_ESM.docx-1-SRGAP3
Caption: Comprehensive molecular tumor profiling was performed with a **1**  Supplementary methods. (DOCX 37 kb)
Genes (9): NSD2, ST6GAL1, STAT6, TACC1, TACC3, TFG, TPM3, UBE2J2, VCL
